Source: Rummagene, which extracts columns of genes from supplementary tables. Genes are given as human symbols even where the study used another organism, and not in the table's order.

Genes (6): AR, ELANE, MITF, MTR, NDP, WHRN
Column: fpls-10-00298.nxml--Coordinating_State
Caption: soybean seed composition (protein and oil) and yield were among the main response variables (**Table 1**)  Soybean database on yield and seed quality (protein and oil) presenting for each study number of data points, United States, treatments of study (X), and other independent or response variables (X) measured and availableARILIAKSMIMSNENDOHSDWI

Paper: PMC6421286
